Paper: PMC4408095 (part 3 of 4)
Source: Rummagene, which extracts columns of genes from supplementary tables. Genes are given as human symbols even where the study used another organism, and not in the table's order.

Column: pone.0123569.s008.xls-BC6_ERR166312-GeneSymbol
Genes (1949): A2ML1 AADACL3 AARS1 AASDH ABCA10 ABCA2 ABCA4 ABCA5 ABCA9 ABCB1 ABCB4 ABCB5 ABCB6 ABCC1 ABCC11 ABCC12 ABCC5 ABCC6 ABCC8 ABCF3 ABCG5 ABCG8 ABHD10 ABHD14A ABLIM3 ABRAXAS1 ABTB3 ACACB ACADSB ACBD5 ACHE ACKR5 ACOT12 ACOXL ACSF3 ACSM2B ACSM5 ACTR1B ACTR5 ACTRT3 ACVR1B ADAM15 ADAM20 ADAM28 ADAMTS12 ADAMTS13 ADAMTS14 ADAMTS16 ADAMTS9 ADCY9 ADGRE1 ADGRG1 ADGRG4 ADGRL2 ADH1C ADPGK ADPRS AFDN AFF4 AFMID AGBL5 AGK AGL AGO1 AGXT2 AHCTF1 AHNAK AIF1 AIFM3 AIM2 AIPL1 AK2 AK9 AKAP12 AKAP4 AKAP6 AKR1A1 AKR1E2 ALDH18A1 ALDH5A1 ALG6 ALK ALKBH8 ALMS1 ALOX15B ALPK1 ALPK2 AMER3 AMPD1 AMT ANGPTL6 ANK1 ANK2 ANKEF1 ANKFN1 ANKRD10 ANKRD11 ANKRD12 ANKRD13A ANKRD27 ANKRD30A ANKRD30B ANKRD33 ANKRD40 ANKRD44 ANKRD45 ANKRD49 ANKRD55 ANOS1 ANPEP ANXA11 ANXA3 AOAH AOPEP AP1G1 APAF1 APC APMAP APOB APOL1 AQP1 AQP8 ARAP2 ARAP3 ARFGEF1 ARHGAP19 ARHGAP21 ARHGAP29 ARHGAP30 ARHGEF10L ARHGEF12 ARHGEF15 ARHGEF17 ARHGEF3 ARID4A ARID4B ARIH2 ARL6IP4 ARMC3 ARMCX6 ARNT2 ARPP21 ARSD ARSF ARSI ARSL AS3MT ASB1 ASB11 ASB8 ASTN1 ATF6 ATG12 ATG2B ATM ATP11A ATP11C ATP12A ATP13A4 ATP13A5 ATP1A4 ATP6AP2 ATP6V1B1 ATP7A ATP8A1 ATP8A2 ATPSCKMT ATR ATRN ATRX ATXN3 ATXN7 AVEN AXDND1 B3GALNT2 B3GAT2 B4GALNT2 B4GALT5 BAAT BAMBI BANK1 BAZ1B BBS10 BBX BCAP29 BCL2L11 BCL9 BCO2 BCORL1 BDP1 BEND2 BEND6 BEST3 BHMT BIRC2 BIVM-ERCC5 BLTP1 BLTP3A BLTP3B BMAL2 BMPER BMX BNC2 BNIPL BRCA1 BRD2 BRIP1 BRPF3 BRS3 BRWD3 BTBD8 BTD BTN1A1 BTN2A2 BTN3A1 BTNL8 BTNL9 BTRC C12orf60 C1GALT1C1 C1QTNF7 C1orf105 C1orf141 C1orf35 C2 C2CD3 C4orf17 C5 C5AR1 C6orf118 C6orf58 C7orf33 C8orf58 C9orf152 C9orf43 CA9 CABCOCO1 CABIN1 CACNB2 CACNG6 CALHM6 CAND1 CAPRIN2 CARD8 CARF CASP10 CASP4 CASP5 CASP7 CASP8 CATSPER1 CATSPER4 CC2D2B CCDC125 CCDC138 CCDC141 CCDC170 CCDC28A CCDC32 CCDC47 CCDC50 CCDC63 CCDC68 CCDC7 CCDC81 CCDC87 CCDC93 CCHCR1 CCIN CCL24 CCN4 CCNA1 CCPG1 CCRL2 CCT5 CCT6B CD101 CD109 CD163 CD180 CD200R1L CD226 CD300LG CD302 CD36 CD44 CD5L CD6 CDC27 CDCA8 CDCP1 CDH19 CDH8 CDK15 CDK5RAP3 CDK7 CDKL1 CDKL5 CDNF CDPF1 CDS1 CDS2 CEACAM3 CEMIP CEMIP2 CENPF CENPK CENPN CENPT CEP104 CEP192 CEP250 CEP57 CEP63 CEP85L CEP89 CEPT1 CERKL CES1 CETN2 CFAP157 CFAP251 CFAP276 CFAP43 CFAP44 CFAP46 CFAP53 CFAP57 CFAP58 CFAP61 CFAP74 CFB CFHR2 CFTR CHD1L CHD6 CHI3L2 CHL1 CHM CHRDL2 CHRNA3 CHRNB2 CHRNB4 CHST9 CHSY1 CIAPIN1 CIDEA CIDEC CIMIP1 CIPC CIT CITED1 CKAP2L CLCN4 CLDN16 CLEC10A CLEC1A CLEC4A CLEC4C CLGN CLIP1 CLNS1A CLPSL1 CLXN CNDP1 CNGA2 CNGB3 CNTN3 CNTROB COG6 COIL COL11A1 COL12A1 COL14A1 COL28A1 COL2A1 COL4A6 COL5A1 COL6A3 COL7A1 COPG1 COPS7A CPAP CPB1 CPED1 CPLANE1 CPS1 CPVL CPXCR1 CRACD CREB3L3 CRHR2 CRK CROCC CRTC3 CRYBG3 CRYZL1 CSAG1 CSDE1 CSF1R CSGALNACT1 CSMD2 CSMD3 CST9 CTAGE1 CTBP2 CTDSP2 CTNNB1 CTSH CTSS CTU2 CUBN CXorf58 CYBB CYLC2 CYLD CYP17A1 CYP1A1 CYP27A1 CYP2A7 CYP2C18 CYP2C19 CYP2C8 CYP2C9 CYP39A1 CYP3A43 CYP4B1 CYP4V2 CYSLTR2 DAGLA DAP3 DBH DBR1 DCAF8L2 DCC DCHS2 DCSTAMP DCTN4 DDI2 DDOST DDR2 DDX18 DDX19A DDX21 DDX24 DDX42 DDX53 DDX54 DDX60L DEFB115 DEFB126 DENND1B DENND2C DEPDC5 DGAT1 DGKD DHRS1 DHX35 DHX57 DIP2B DIPK2A DIPK2B DIS3 DIS3L DISP2 DLEC1 DMAC2 DMD DMWD DMXL2 DNAAF4 DNAAF5 DNAH10 DNAH2 DNAH3 DNAH5 DNAH7 DNAH8 DNAJB13 DNAJC21 DNASE1 DNMT3B DOCK11 DOCK8 DOK1 DOLPP1 DOP1A DPP10 DPY19L4 DRC2 DRP2 DSC1 DSC2 DSE DSG2 DSG4 DSTYK DUOX2 DUS4L DUSP1 DUSP10 DUSP23 DYRK2 DYSF EDA2R EDARADD EDNRA EDRF1 EEA1 EFCAB13 EFCAB6 EFHC1 EGFLAM EGLN2 EHD1 EIF2AK1 EIF2B3 EIF2S1 EIF4G3 ELAC2 ELMOD3 ELOVL4 ELP1 ELP3 ELSPBP1 EMILIN1 EMP1 ENDOD1 ENOX1 ENPP2 ENPP5 EOMES EP400 EPB41L4A EPB41L4B EPCIP EPG5 EPHB6 EPPK1 EPS15 EPX ERBIN ERC1 ERICH1 ERICH3 ERICH6 ERMAP ESAM ESCO1 ESCO2 ESPNL ETAA1 ETFB ETNK1 EXO5 EXOC2 EXPH5 EXT2 F5 F8 F9 FA2H FAAH2 FABP2 FAM131A FAM135B FAM151B FAM161A FAM181A FAM209A FAM3B FAM47C FANCG FANCI FANCM FANK1 FARP1 FARS2 FAT4 FAXDC2 FBN1 FBXO34 FBXO39 FBXO42 FBXO5 FCAMR FCER1A FCN1 FCRL5 FCSK FERMT1 FGGY FHL5 FHOD1 FILIP1 FKBP5 FKTN FLG FLNB FMN2 FMR1NB FNDC11 FOCAD FOXA1 FOXR2 FPGT-TNNI3K FREM2 FRG2C FRK FRMD7 FRMPD4 FSTL5 FUT2 FUT5 G6PC2 GAA GABRA6 GABRE GABRQ GALC GALNT1 GALNT11 GALNT12 GALNT17 GALNT2 GANAB GANC GAREM1 GARIN1B GARRE1 GART GAS2L2 GATB GBF1 GBP4 GBP5 GBP6 GCC1 GCNA GEN1 GFM1 GFRA1 GFRAL GIMAP1-GIMAP5 GJB2 GJB4 GLB1 GLE1 GLI2 GLI3 GLIS3 GLMN GLT6D1 GLUD2 GM2A GNB3 GNL3 GOLGA5 GOLIM4 GPAM GPATCH8 GPC4 GPHN GPI GPNMB GPR101 GPR141 GPR142 GPR151 GPR174 GPR179 GPR35 GPR50 GPR83 GPRC5C GPRC5D GPRIN1 GPRIN2 GPSM2 GPX6 GRAMD2A GRB14 GRID2 GRIK2 GRIN2A GRK4 GRK7 GRM2 GSDMC GSTM3 GSTM5 GSTO1 GTF3C6 GTPBP1 GTSE1 GTSF1L GUCY1A2 GUCY2D GUCY2F GYS2 GZF1 GZMK H1-3 HACE1 HAUS3 HDC HEATR1 HEATR4 HECTD3 HECW1 HELB HEMK2 HENMT1 HERC2 HERC5 HIPK1 HIVEP1 HIVEP3 HJURP HK3 HLA-A HLA-B HLA-C HLA-DPB1 HLA-DQA1 HLA-DQA2 HLA-DQB1 HLA-DQB2 HLA-DRB1 HLA-DRB5 HLA-E HLTF HMCN1 HMGXB4 HMMR HNRNPA1L2 HNRNPA2B1 HNRNPCL2 HNRNPF HOXA10 HPS4 HPS5 HRNR HSCB HSD17B2 HSD17B3 HSF2 HSF5 HSPA4 HSPA4L HSPBAP1 HTR3B HTR3D HTT HUWE1 HYAL1 HYDIN HYKK IDI2 IFNA16 IFT122 IFT140 IFT172 IFT70A IGF2R IGFALS IGFN1 IGHMBP2 IGSF1 IGSF10 IGSF11 IGSF22 IL13RA2 IL15RA IL17F IL1A IL6ST IMMP1L IMPG1 INCA1 INPP1 INPP5K INSC INTS5 IPO9 IQCC IQCF2 IQCH IQGAP3 IRAG2 IRAK4 IREB2 IRS4 ISX ITGA2 ITGA8 ITGA9 ITGAL ITGB6 ITIH5 ITIH6 ITLN2 ITPR2 ITPRID2 JADE1 JADE2 JAK2 JAML JMJD1C KANK1 KANSL1 KATNIP KCNAB1 KCNJ12 KCNK18 KCTD19 KDM4C KDM5A KDM6A KEL KIAA1143 KIAA1586 KIDINS220 KIF14 KIF27 KIF9 KIR2DL1 KIR2DL3 KIR2DS4 KIR3DL1 KIR3DL2 KIR3DL3 KIT KLF9 KLHDC4 KLHL1 KLHL38 KLKB1 KMO KMT2C KNG1 KNL1 KNSTRN KRT10 KRT24 KRT32 KRT37 KRT39 KRT40 KRT5 KRT6B KRT74 KRT85 KRTAP1-5 KRTAP19-6 KRTAP3-1 KRTAP4-2 KRTAP4-9 KRTAP5-10 KRTAP5-7 KRTAP5-9 KRTAP9-8 KYNU L3HYPDH L3MBTL3 LACTB LAIR2 LAMA1 LAMA2 LAMA3 LAMA4 LAMB3 LAMC2 LARP4B LARS2 LAT2 LAX1 LBP LCA5L LCE1E LCOR LECT2 LEMD3 LGALS12 LGALS3 LGR4 LIFR LILRA6 LILRB3 LIPG LNP1 LNX2 LONRF3 LPA LPIN3 LPP LRIT1 LRIT3 LRP1B LRP2 LRP4 LRP6 LRP8 LRRC15 LRRC37A2 LRRC40 LRRFIP2 LRRIQ1 LRRK1 LRRN1 LSG1 LTBP3 LTN1 LY6G5C LY6G6C LYLDT1 LYPD4 LYST MACC1 MACF1 MAEL MAGEA1 MAGEA4 MAGEB10 MAGEB16 MAGEB18 MAGEB2 MAGEB3 MAGEC1 MAGI1 MAMLD1 MAN2A2 MAN2B2 MAP1A MAP1B MAP3K1 MAP4 MAP4K3 MAP6 MAP7 MAP7D3 MAP9 MAPK6 MAPKAP1 MARCO MARF1 MAS1 MATCAP2 MBD4 MBOAT2 MC2R MC4R MCM3AP MDC1 MDN1 ME1 MED14 MEFV MEPE MET METTL24 MGAT4A MIA3 MICA MICAL2 MICB MICU2 MIMS1 MINAR1 MINDY3 MIS18BP1 MKI67 MKLN1 MKS1 MKX MMP1 MMP2 MMP26 MNDA MOAP1 MOCS1 MOCS3 MOK MOXD1 MPND MPP3 MRE11 MRGPRX1 MRPL1 MRPL16 MRPL3 MRPL4 MRPL43 MRPS27 MRPS9 MS4A14 MS4A6A MSH5 MT1B MTARC1 MTCH2 MTF1 MTHFD1L MTHFD2 MTHFSD MTMR3 MTMR6 MTMR7 MTNR1A MTR MTTP MTUS1 MUC1 MUC17 MUCL3 MXRA5 MYCBP2 MYCBPAP MYH1 MYH2 MYH3 MYH4 MYL10 MYO16 MYO1E MYO5B MYO6 MYO9A MYOF MYOM2 NAA25 NALF2 NAP1L3 NARF NAT10 NBPF1 NCOA1 NCOA3 NCR3 NDUFAF4 NDUFS1 NEBL NEDD1 NEDD4 NEFH NEFM NEK11 NEK4 NELFCD NELL1 NFAT5 NFATC3 NFIL3 NFKB1 NID2 NIN NINL NLRC5 NLRP3 NLRP4 NLRP7 NLRP8 NME8 NMT2 NNT NOAZFP NOC3L NOL6 NOTCH4 NOX1 NOXRED1 NPC1 NPHS1 NPNT NPR1 NPSR1 NPY4R NQO1 NR0B2 NRAP NRDE2 NRIP1 NRP1 NSD1 NSD3 NSMAF NTRK1 NUDT15 NUDT2 NUP153 NUP205 NUP210L NUP214 NUP62CL NUP98 NUTM1 ODF2 ODF2L OFD1 OLFML1 OOSP2 OPALIN OPHN1 OR10A6 OR10AD1 OR10AG1 OR10C1 OR10G4 OR10H5 OR10J5 OR10S1 OR10T2 OR13C3 OR13G1 OR13H1 OR1F1 OR1N2 OR2AG1 OR2B11 OR2C1 OR2F2 OR2H2 OR2M7 OR2T1 OR2T12 OR2T33 OR2T35 OR2T4 OR2T8 OR2Y1 OR3A2 OR4A15 OR4A16 OR4A5 OR4B1 OR4C11 OR4C15 OR4C16 OR4C3 OR4D6 OR4F15 OR4L1 OR4N2 OR4P4 OR4S2 OR51A4 OR51E2 OR51F1 OR51V1 OR52A1 OR52B4 OR52I1 OR52I2 OR52R1 OR56A5 OR56B1 OR5AC2 OR5AS1 OR5B12 OR5D13 OR5D14 OR5D16 OR5D18 OR5F1 OR5H2 OR5H6 OR5I1 OR5J2 OR5K4 OR5M3 OR5M9 OR5P2 OR5P3 OR5T2 OR5T3 OR5W2 OR6C75 OR6C76 OR6M1 OR7C1 OR8B12 OR8B2 OR8B4 OR8B8 OR8H1 OR8H2 OR8H3 OR8I2 OR8J1 OR8K1 OR8K5 OR8U3 OR8U8 OR9A2 OR9A4 OR9G1 OR9K2 OR9Q1 ORC2 ORC4 OSBPL1A OSBPL3 OSBPL8 OTC OTOP3 OVGP1 OXGR1 P2RX5 PABIR3 PABPC3 PACS1 PACSIN1 PADI4 PAGE2 PAGE5 PAIP2 PAK6 PALLD PALMD PAPOLG PAPPA2 PARD3B PARD6A PARP12 PARP4 PASD1 PATJ PBLD PCDHB1 PCDHB10 PCDHB16 PCDHB2 PCDHB5 PCDHB6 PCDHB9 PCMT1 PCNT PCYOX1 PDCD7 PDE11A PDE8A PDGFRB PDHX PDILT PDK4 PDLIM5 PDP2 PDS5B PDZD2 PEBP4 PELI2 PEX1 PEX12 PEX13 PEX5L PFAS PFKFB2 PGM2 PGP PHF3 PHF8 PHIP PHLDB2 PHLPP2 PI4K2B PIGP PIH1D2 PIN4 PIWIL4 PJA1 PJVK PKD1L2 PKD2L1 PKHD1 PKM PKN1 PKP1 PLA2G4D PLAGL2 PLCE1 PLCG2 PLCL2 PLEC PLEK PLEKHA5 PLEKHA7 PLEKHA8 PLEKHG1 PLEKHG3 PLEKHG7 PLEKHO2 PLGRKT PLPPR1 PLPPR2 PLS3 PM20D2 PMFBP1 PMS2 PNLIPRP3 PNPLA8 POF1B POFUT1 POGK POGLUT1 POLN POLQ POLR3B POM121C POMK POMT1 POP1 POP4 POPDC3 POTED POU2F3 POU3F4 PPARA PPIC PPID PPIP5K2 PPL PPP1R12B PPP1R15B PPP1R9A PPP2R1B PPP3CC PPRC1 PRAMEF12 PRAMEF2 PRB1 PRDM1 PRDM15 PRDM5 PRELID2 PRELP PRG4 PRKD3 PRKRA PRM2 PRMT3 PRODH2 PRPSAP2 PRRC2A PRRG4 PRSS1 PRSS16 PRSS3 PRSS38 PRTG PSD2 PSD3 PSG1 PSG3 PSG7 PSG8 PSMB6 PSMC6 PSMD1 PSPH PSRC1 PTCH2 PTCHD3 PTGFR PTGR3 PTGS2 PTPN12 PTPN14 PWP1 RAB23 RAB40A RAB40B RABEP1 RAD17 RAD18 RAD51AP2 RAD51B RAD52 RADX RAET1E RAF1 RAG1 RAG2 RAI2 RALGAPB RAMAC RAPGEF2 RAPGEF6 RARS2 RASSF6 RASSF8 RBBP8 RBM15B RBM19 RBM43 RBM6 RBMX RBP5 RCOR2 RDH8 RELN RETNLB REV3L REXO4 RFXANK RGS13 RGS3 RHBG RIBC2 RICTOR RIF1 RIOK1 RIOK2 RIOX2 RIPPLY2 RITA1 RLF RLN2 RNF123 RNF144B RNF157 RNF20 RNF213 RNF220 RORA RP1 RP1L1 RPL10 RPL8 RPP40 RPS6KA2 RPS6KA6 RPTN RRH RRM2 RRP15 RSF1 RSPH1 RTCA RTEL1 RTL3 RTL4 RTL8A RTN4 RTP4 RUFY2 SACK1D SACS SAGE1 SAMD9 SATL1 SAXO1 SCFD2 SCG3 SCML1 SCN10A SCN1A SCRN2 SCRN3 SCUBE3 SCYL1 SDCCAG8 SDK1 SEC14L4 SEC22A SEC23B SEC23IP SEC24C SEC31A SEL1L SEL1L2 SELP SEMA4A SEMA4C SEMA4D SEMA5A SEPTIN1 SEPTIN10 SEPTIN4 SERINC1 SERPINA12 SERTAD4 SETBP1 SETX SEZ6L SF3A3 SF3B3 SFI1 SFTPA2 SFXN5 SGIP1 SGK1 SGK2 SH2D3C SH3RF2 SHC4 SHOC1 SHPRH SHROOM3 SHROOM4 SHTN1 SIDT1 SIGLEC1 SIGLEC12 SIGLEC6 SIM2 SIPA1L1 SIPA1L3 SIRPA SIRPB2 SIRT3 SIRT5 SKA3 SKAP2 SLAMF6 SLAMF7 SLC11A1 SLC12A5 SLC13A4 SLC15A1 SLC17A9 SLC22A1 SLC22A10 SLC23A1 SLC24A3 SLC25A24 SLC25A43 SLC25A5 SLC26A3 SLC26A4 SLC26A7 SLC27A5 SLC2A11 SLC35B2 SLC36A4 SLC37A3 SLC38A2 SLC39A8 SLC3A1 SLC41A3 SLC44A5 SLC45A2 SLC45A3 SLC4A4 SLC4A7 SLC5A1 SLC5A11 SLC5A6 SLC5A9 SLC67A2 SLC6A1 SLC6A15 SLC7A11 SLC7A13 SLC8A2 SLC9A4 SLC9C1 SLC9C2 SLCO4C1 SLF2 SLFN11 SLIT1 SLIT2 SLITRK3 SLMAP SLX4IP SMC1B SMC3 SMG6 SMIM11 SMO SMR3B SNRNP200 SNRNP48 SNTN SNX19 SNX30 SOFU1 SON SORBS1 SOX11 SP110 SPACA3 SPAG17 SPAG5 SPAG8 SPAM1 SPANXN3 SPATA13 SPATA17 SPATA20 SPATA31E1 SPATA31G1 SPATA9 SPEF2 SPEN SPG11 SPPL3 SPTA1 SPTB SPTLC3 SRCAP SRFBP1 SRGAP1 SRPX SSC4D SSTR1 SSX5 ST13 ST18 ST7L STAG1 STARD6 STARD8 STAT2 STAT3 STIMATE-MUSTN1 STING1 STK36 STK39 STK4 STON1-GTF2A1L STRN STX18 STXBP3 SULT6B1 SUPT6H SUSD2 SV2B SVIL SYCP1 SYCP2 SYNDIG1 SYNE1 SYNE2 SYNGAP1 SYTL2 SYTL4 TAB3 TAF11 TAF1A TAF6L TAF7L TAL2 TAP2 TARS1 TARS3 TAS1R1 TAS1R2 TAS2R1 TAS2R14 TAS2R19 TAS2R31 TAS2R42 TAS2R43 TAS2R8 TASOR2 TBC1D26 TBC1D31 TBC1D32 TBC1D4 TBC1D9B TBPL2 TBX19 TBX22 TCP11L2 TCTN2 TDG TDRD5 TDRKH TEKT1 TENT2 TENT5B TENT5C TENT5D TERF2 TEX11 TEX26 TEX29 TEX44 TF TFAP2E TFB2M TFEC TG TGM1 TGM4 TGS1 THOC5 TIGD4 TIGD6 TIMM44 TIMMDC1 TIPIN TJP2 TLE4 TLN1 TLR1 TLR10 TLR7 TLR8 TM4SF19 TM4SF20 TMC7 TMC8 TMCO6 TMED3 TMEM106A TMEM106C TMEM123 TMEM131L TMEM132B TMEM167A TMEM168 TMEM176B TMEM202 TMEM222 TMEM270 TMEM37 TMEM41B TMEM50A TMEM79 TMIGD2 TMPO TMPRSS11E TMPRSS15 TMPRSS3 TNFAIP6 TNFRSF10A TNFRSF10D TNFRSF1B TNFSF8 TNK2 TNRC6A TNS1 TOMM70 TOR1AIP1 TOX TP53BP1 TPGS2 TPMT TPR TPTE TRAF1 TRAPPC10 TRAPPC11 TRIM4 TRIM44 TRIM48 TRIM5 TRIM68 TRIOBP TRMT1 TRPC4 TRPM1 TRPM2 TRPV4 TSACC TSBP1 TSC2 TSC22D1 TSEN54 TSLIG3A TSNAXIP1 TSPAN15 TTBK2 TTC13 TTC21A TTC3 TTF1 TTI1 TTLL1 TTLL7 TTN TUBA3C TULP2 TXNDC16 TYK2 TYW2 UBAP2L UBE2NL UBQLNL UBR1 UBR2 UCP2 UFSP2 UGT1A8 UGT2B10 UGT2B11 UGT2B15 UIMC1 ULK4 UMODL1 UNC13B UNC45B UNC5C UQCRC2 UQCRH UQCRHL USH2A USP20 USP21 USP26 USP28 USP31 USP34 USP38 USP47 USP49 USP51 USP6 USPL1 UTP11 UTP20 VARS1 VBP1 VCF2 VCX2 VEZF1 VNN1 VPS13A VPS13B VPS13D VPS39 VWA3B WASHC4 WDHD1 WDR13 WDR36 WDR37 WDR38 WDR41 WDR44 WDR62 WDR83 WDR88 WNK1 WNK4 WNT8A WRN WSCD1 WTAP WWC1 WWOX WWTR1 XDH XG XIAP XIRP1 XIRP2 XKR3 XPO4 XRCC2 XRN1 YKT6 YY1AP1 ZBTB49 ZBTB8A ZC3H15 ZC3H18 ZC3H3 ZCCHC14 ZCRB1 ZCWPW2 ZFP57 ZFTRAF1 ZFYVE26 ZMAT1 ZMPSTE24 ZMYM4 ZMYND12 ZNF101 ZNF106 ZNF107 ZNF142 ZNF180 ZNF207 ZNF221 ZNF224 ZNF233 ZNF254 ZNF266 ZNF285 ZNF302 ZNF317 ZNF335 ZNF337 ZNF33A ZNF354A ZNF358 ZNF366 ZNF398 ZNF41 ZNF416 ZNF425 ZNF429 ZNF43 ZNF442 ZNF443 ZNF461 ZNF468 ZNF474 ZNF479 ZNF480 ZNF485 ZNF486 ZNF510 ZNF518B ZNF527 ZNF554 ZNF556 ZNF57 ZNF570 ZNF577 ZNF585A ZNF594 ZNF595 ZNF608 ZNF613 ZNF614 ZNF626 ZNF644 ZNF646 ZNF648 ZNF664 ZNF665 ZNF7 ZNF705G ZNF717 ZNF718 ZNF735 ZNF761 ZNF763 ZNF77 ZNF782 ZNF789 ZNF8 ZNF804A ZNF804B ZNF81 ZNF837 ZNF844 ZNF845 ZNF880 ZNF91 ZNF93 ZNHIT6 ZP3 ZPLD1 ZWILCH

Column: pone.0123569.s008.xls-BC7_ERR166315-GeneSymbol
Genes (488): A4GNT ABCB1 ABCD2 ABRA ACACA ACOX1 ACSM1 ACTR5 ADAM23 ADAMTS9 ADARB1 ADGRF1 ADGRG4 ADH1C ADRB2 AFG1L AGA AHNAK AKAP1 ALG2 ALG6 ALPK2 ANKRD30A ARHGAP18 ARHGAP21 ARHGAP30 ARHGEF10L ARID4A ARID4B ARRDC4 ARV1 ASNSD1 ATM ATP11A ATP13A5 ATP7A BBS10 BCHE BEND2 BEST3 BIRC2 BIVM-ERCC5 BLTP3B BLVRA BNIP5 BNIPL BRIP1 BRWD3 BTBD16 BTBD7 BTN2A1 C1GALT1C1 C4orf36 C6orf118 CA9 CADPS CASP5 CASP7 CATSPERB CATSPERD CBLL2 CCDC127 CCDC83 CCKAR CCKBR CCNA1 CCP110 CCPG1 CCT8L2 CD109 CD200R1L CD244 CDC27 CDH19 CDH3 CENPF CEP89 CEP97 CETN2 CFAP20DC CFAP251 CFH CLCN6 CLEC4F CLEC6A CLGN CLK4 CLYBL CNGA2 COIL COL28A1 COL4A6 COLEC12 COPS9 COQ6 CRISP2 CRMP1 CRYBG3 CSAG1 CSMD3 CSNK1G1 CSRNP3 CTBP2 CTCFL CTDSP2 CXorf58 CYP27C1 CYP2A7 CYP2C19 CYP2C9 CYP3A43 DCAF6 DDX60 DEFB126 DENND1B DHX38 DIS3L DMD DNAH8 DNAJC10 DNMBP DOCK11 DPY19L4 DRC5 DSC3 DSE DSG2 E2F7 ECD ECRG4 EFCAB13 EGFLAM ELAPOR2 ELF1 ELL2 ENDOD1 ENPP5 ENTHD1 EPCIP ERAP1 ERAP2 ERICH3 ERICH6 ETFB EVC2 EXO1 EXO5 EXOSC3 EZH2 F5 FABP2 FABP3 FAM217A FAM47C FAM81B FANCA FASLG FAT4 FBXO39 FBXO42 FECH FLG FMO5 FMR1NB FNDC3A FNDC7 FOXR2 GABRE GABRQ GALC GALR1 GBP4 GEN1 GNGT1 GPR174 GPRC6A GRAMD2B GRIA3 GRP GSTM5 GUCY2F H2BC1 HAUS3 HEATR9 HEPH HERPUD2 HLA-A HLA-C HLA-DPB1 HLA-DQA1 HLA-DQB2 HLA-DRB1 HLA-F HNRNPCL2 HRNR HYDIN IFNE IFT38 IGSF10 INCA1 INPP1 IP6K3 ITIH2 KANSL1 KCNJ10 KCTD9 KIAA1586 KIF1B KIR2DL1 KIR2DL3 KIR2DS4 KIR3DL1 KIR3DL2 KIR3DL3 KLHL41 KLKB1 KRT31 KRT74 KRTAP19-6 KRTAP9-8 L3HYPDH LANCL3 LILRA5 LILRB3 LIPG LMO7 LNP1 LNPEP LRCH1 LRP1B LRP2 LRR1 LRRK2 LYST MACC1 MAGEA4 MAGEA6 MAGEB16 MAGEB3 MAGEC1 MAGI3 MAN1A2 MAP1B MAP2 MAP6 MAPK6 METTL24 MGAT4C MKI67 MKX MLH3 MOSPD2 MPP7 MRGPRX1 MRGPRX3 MROH9 MTCH2 MTHFD2L MTTP MUC17 MUC21 MXRA5 MYH4 MYH7 MYO5C NAGLU NAP1L3 NBAS NBPF1 NCAPG2 NCOA3 NDNF NDUFS1 NIBAN1 NIPBL NLRP4 NOTCH2 NRAP NRIP1 NUP214 OBI1 OR10A4 OR10C1 OR10G4 OR12D3 OR13H1 OR1E1 OR1I1 OR1J1 OR2AG1 OR2B2 OR2T33 OR2T35 OR2T4 OR2T8 OR4B1 OR4C3 OR4D6 OR4N2 OR4P4 OR51B2 OR51B4 OR51F1 OR52I1 OR52K2 OR56A5 OR56B1 OR5AC2 OR5D14 OR5H6 OR5K1 OR5K4 OR5P2 OR7C1 OR8U8 OR9G1 OR9K2 ORC1 OTUD4 PAF1 PAGE2 PASD1 PCDHB16 PCDHB9 PDE11A PDLIM5 PGBD1 PHKB PIBF1 PIWIL3 PJA1 PKD1L2 PLCL1 PLEKHG4 PLEKHG7 PMS2 POF1B POP1 POU2F3 PPFIBP1 PPL PPM1E PPP1R3A PPP4R2 PRAMEF1 PRAMEF2 PRB1 PRDM2 PRLR PRSS1 PRSS3 PRTG PSG7 PSMD5 PSORS1C1 PTPN4 PTPRF PTPRJ PUM3 QRFPR RAB40A RAD1 RAD54B RAMP3 RBBP6 RBBP8 RESF1 RFESD RIBC2 RNF17 ROCK1 RP1L1 RPS6KA5 RPTN RTL8A RUFY2 RXFP1 RXFP4 S100A7A SACS SAMD9 SATL1 SELP SERPINA1 SFTPA1 SFTPA2 SGIP1 SHCBP1L SIM2 SLAMF1 SLC12A6 SLC20A2 SLC25A5 SLC60A2 SLC7A11 SLC9A6 SNCAIP SNTN SNX19 SPAM1 SPATA31H1 SPINT1 SPTA1 SRRD SSBP2 SSX5 STEAP4 STT3B SYNE1 SYNE2 SYTL2 SYTL4 TAB3 TANK TBCK TENT5D TEP1 TET2 TIGD6 TIMELESS TIPE3 TLR1 TLR10 TM4SF20 TMC5 TMEM126B TMEM225 TMEM41A TMPRSS11E TNC TNFAIP6 TNIP3 TOB1 TP53BP2 TPTE TRAFD1 TRIP11 TRIP12 TRMT2B TRMT61B TTLL1 TTR UBA1 UBE2NL UBR1 UGT1A8 UGT2B15 UGT2B7 UNC79 UQCRH USH2A VBP1 VCF2 VTI1B VWA8 WRN WSCD1 XG XIRP2 XKR3 XKR9 ZC3H11D ZDHHC6 ZFR ZFYVE27 ZMAT1 ZNF224 ZNF23 ZNF337 ZNF33A ZNF354A ZNF430 ZNF474 ZNF480 ZNF518B ZNF559 ZNF566 ZNF595 ZNF599 ZNF660 ZNF701 ZNF708 ZNF717 ZNF735 ZNF761 ZNF800 ZNF804B ZNF81

Column: pone.0123569.s008.xls-BC8_ERR166330-GeneSymbol
Genes (508): A2ML1 ABCA5 ABCB1 ABCC2 ABCD2 ABRAXAS1 ACACA ACTL7A ADAM23 ADAM30 ADAMTS9 ADCY9 ADGRD1 ADGRG2 ADGRG4 ADH1C ADSS2 AFF2 AFG2B AGA AGL AGXT2 AHNAK AKAP6 ALDH5A1 ALPK2 ANK3 ANKFY1 ANKRD11 ANKRD30A APOB APOL5 ARHGAP29 ARID4B ARL3 ARSH ARSL ASB8 ASCC2 ATF7IP ATG2B ATM ATP11A ATP13A5 ATP7A ATP8B4 ATPSCKMT ATRX BCAP29 BDP1 BRCA1 BRWD3 BTN2A1 C1QBP C1RL C4orf36 C6orf118 C9orf43 CADM1 CARD6 CASP10 CASP7 CATSPER3 CCDC122 CCDC141 CCNA1 CD200R1L CDC27 CDH24 CEP120 CEP89 CFAP206 CFAP251 CKAP2L CLCA2 CLEC4A CLK4 CNOT12 CNTN3 COL22A1 COL4A4 COL4A6 CPA5 CPLANE1 CRISPLD2 CSAG1 CTBP2 CTCFL CTDSP2 CTR9 CXorf58 CYP2A7 CYSLTR2 DCAF8L2 DDIAS DDX5 DEFB126 DENND4C DHX33 DLEC1 DLGAP5 DMD DMRT3 DNAH3 DNAH8 DNAJC13 DNMBP DONSON DPYD DRC2 DRC9 DSG2 DSG4 EEF1AKMT3 EEF1B2 EFCAB13 EFHC1 EGR3 ENTREP1 EP300 EPCIP ERAP2 ERICH1 EXOG F8 FABP2 FAH FAM47A FAM47B FBXL18 FBXL6 FBXO36 FBXO40 FLG FLG2 FLNB FMR1NB FNBP4 FOXR2 FRG2C FRYL FSTL5 FUT8 GABRE GABRQ GANC GBP1 GBP4 GC GCNT2 GEMIN5 GIMAP8 GJA9 GLT6D1 GM2A GNGT1 GOLGB1 GPR101 GPR174 GPR50 GPSM2 GPX6 GRM1 GRXCR1 GTPBP4 GUCY2F GYS2 HAUS3 HAVCR1 HDAC6 HEATR4 HEPN1 HERC2 HERC3 HIVEP2 HLA-B HLA-C HLA-DPB1 HLA-DQA1 HLA-DRB1 HLTF HNRNPA1L2 HNRNPCL2 HNRNPU HRNR HTR3C HYDIN IDI2 IGLL1 IGSF10 IL1R1 IL23R IL36R INCA1 INTS10 IQGAP2 ITPRID2 ITSN2 JAML JMJD1C KANSL1 KATNIP KBTBD8 KCNQ5 KCNT2 KCTD16 KCTD20 KIR2DL1 KIR2DL3 KIR2DS4 KIR3DL1 KIR3DL2 KIR3DL3 KLHL5 KLKB1 KLRC4-KLRK1 KNL1 KPNA3 KRIT1 KRT31 KRT40 KRT6A KRTAP19-6 KRTAP24-1 KRTAP5-7 KRTAP9-8 LAMA1 LAMA2 LAMB4 LCTL LIFR LILRA6 LIPA LMNB1 LNPEP LPA LRP2 LRRC37A2 LRRIQ3 LRRK2 LTN1 LYST MAGEA4 MAGEB10 MAGEB16 MAGEB3 MAGEC1 MAP2 MAP3K20 MAP3K9 MAPK6 MCF2 MDH1B MDP1 MGAT4C MINAR1 MIS18BP1 MKI67 MKLN1 MLKL MMP10 MORC1 MOXD1 MPP7 MRGPRX3 MS4A14 MTCH2 MTMR3 MUC17 MUCL3 MXRA5 MYO3A MYO9A NAP1L4 NBPF1 NCAPD2 NDUFS1 NEUROD4 NFKB1 NID2 NIN NMUR2 NOAZFP NPAT ODC1 OR10C1 OR10G4 OR10H5 OR10S1 OR13C4 OR13C5 OR13H1 OR1I1 OR1S1 OR2B2 OR2M5 OR2T35 OR2T4 OR2T8 OR4A15 OR4C3 OR4K17 OR4N4 OR51D1 OR52I1 OR56A5 OR5AC2 OR5B12 OR5F1 OR5H6 OR5K4 OR5M8 OR5T2 OR7C1 OR8K3 OR8U8 OR9A4 OR9G1 OR9K2 ORC3 PAGE2 PALM2AKAP2 PARD3B PARPBP PASD1 PCDH12 PCDHB7 PCDHB9 PDE7A PEX1 PFAS PGM2 PHLDB2 PHLPP2 PLA1A PLCL2 PLEKHH2 PLPP1 PLS1 PLXND1 POF1B POGLUT3 POLR3B POU2F3 PPIP5K2 PPL PPRC1 PRAMEF1 PRAMEF10 PRAMEF11 PRAMEF12 PRAMEF2 PRG4 PRKD3 PRSS1 PRSS3 PSG2 PSG4 PSG7 PTGFRN PTPN21 PZP QRSL1 R3HCC1L RAD1 RIBC2 RIC3 RIOX2 RNF135 RNF167 RP1L1 RRM1 RTEL1 SAGE1 SAMSN1 SATL1 SCAF11 SCAND3 SCML1 SDK1 SEPTIN10 SERPINA5 SETX SEZ6L SF3A3 SGIP1 SHCBP1L SHOC1 SIPA1L1 SIRPA SKAP2 SLBP SLC16A9 SLC25A24 SLC25A5 SLC26A3 SLC26A4 SLC28A1 SLC35B1 SLC39A7 SLC7A11 SLC7A2 SLC8A3 SLF2 SLFN11 SLFN5 SLIT2 SMOC1 SMOC2 SMYD3 SNAPC3 SNX19 SORBS1 SOS2 SPAG17 SPATA4 SPATA6 SPECC1 SPMIP4 SPRR2E SRGAP1 SSX5 ST8SIA1 STK26 SV2C SWSAP1 SYNE1 SYNE2 SYNPO2 TAAR8 TAB3 TAF1B TAF7L TARS2 TAS2R20 TASOR2 TAT TBC1D12 TBC1D4 TBX15 TENT5D TET1 TEX15 TG THSD1 THUMPD1 TIGD4 TIGD6 TIMELESS TJP3 TLR10 TMEM123 TMEM128 TMEM70 TMPO TNC TNFAIP6 TPTE TRAM1L1 TRIOBP TRPC3 TSEN54 TSLIG2 TTC3 TTLL1 UBA1 UBE2E1 UBE2NL UBR3 UBXN4 UGT1A8 UQCRHL USH2A USP26 USP53 USP8 USPL1 VBP1 VCF2 VIRMA WSCD1 XIAP XKR3 YY1AP1 ZC3H15 ZFAND4 ZFR ZKSCAN8 ZMAT1 ZNF106 ZNF225 ZNF233 ZNF280D ZNF354A ZNF41 ZNF443 ZNF479 ZNF480 ZNF562 ZNF595 ZNF599 ZNF678 ZNF735 ZNF761 ZNF8 ZNF90 ZWILCH ZZEF1

Column: pone.0123569.s008.xls-BC9_ERR166333-GeneSymbol
Genes (544): A2ML1 ABCB1 ABCD2 ACACA ACAD10 ACTL7A ADAM23 ADAM30 ADAMTS9 ADGRD1 ADGRG4 ADGRL2 ADH1C ADSS2 AFF2 AFG2B AGA AHNAK AKAP6 ALAS2 ALDH9A1 ALG13 ALPK1 ALPK2 ANK3 ANKRD11 ANKRD12 ANOS1 AP4M1 APOB APOL5 ARID4B ARIH2 ARMCX6 ARSH ARSL ASCC2 ATF7IP ATM ATP11A ATP13A5 ATP7A ATP8B4 ATPSCKMT ATRX B9D1 BBX BDP1 BLTP1 BMAL2 BNIP5 BRCA1 BRWD1 BRWD3 C12orf60 C1QBP C1orf141 C4orf36 CARD6 CASP1 CASP7 CATSPER3 CCDC141 CCDC180 CCNA1 CCR5 CD101 CD200R1L CD22 CD226 CD80 CDC27 CEACAM5 CEP89 CETN2 CFAP251 CFAP44 CHL1 CKAP2L CLEC4A CLK4 CNOT1 CNTN3 COL12A1 COL22A1 COL4A4 COL4A6 CPED1 CPVL CPXCR1 CRISPLD2 CSAG1 CSRNP3 CT45A5 CTBP2 CTCFL CTDSP2 CTNNA3 CTR9 CUL4B CUTA CYP2A7 CYSLTR2 DCSTAMP DDX5 DDX59 DEFB126 DENND4C DGCR8 DHX33 DHX57 DLAT DLEC1 DLGAP1 DLST DMD DNAH12 DNAH8 DNMBP DONSON DSE DSG2 DSG4 DSP DTX3L DYDC2 EEF1AKMT3 EEF1B2 EFCAB13 EFHC1 EGFLAM EGFR ELAPOR2 ENGASE EP300 EPB41L3 EPCIP ERICH1 F8 F9 FABP2 FAH FAM120AOS FAM217A FAM47A FAM47B FANCA FBXO40 FER1L6 FERMT1 FKBPL FLG FLG2 FLNB FNBP4 FOXA1 FOXR2 FRG2C FRYL FSTL5 FUT6 GABRE GABRQ GAPVD1 GBP1 GBP4 GCNT2 GIMAP6 GJA10 GJA9 GLT6D1 GLUD2 GM2A GNGT1 GOLT1A GPHN GPR32 GPR50 GRIN3A GRM1 GSDMB GUCY2F HAPSTR1 HARBI1 HAUS3 HAVCR1 HDAC6 HDX HEATR4 HEMK2 HIVEP2 HLA-A HLA-C HLA-DQA1 HLA-DQB2 HLA-DRB1 HNRNPCL2 HRNR HTR3C HYDIN IDI2 IFT70A IGF2R IGLL1 IKZF3 IL31RA IL4R INCA1 IQCH IQGAP2 IRF2BPL ITGAD ITSN2 JAK1 JMJD1C KANSL1 KATNIP KCNB1 KCNJ12 KCNQ5 KCNT2 KCTD9 KIAA0408 KIR2DL3 KIR2DS4 KIR3DL1 KIR3DL2 KIR3DL3 KLHL5 KLKB1 KNL1 KPNA3 KRT31 KRT32 KRT40 KRT74 KRTAP19-6 KRTAP5-7 KRTAP9-8 LAMA1 LAMB4 LAMC2 LARP4 LCTL LILRA1 LILRB1 LOXL3 LRCH3 LRP1B LRRC8D LRRK2 LRRN1 LTN1 LUZP2 LY6G5C LYST MAGEA4 MAGEB10 MAGEB16 MAGEB18 MAGEB3 MAGEC1 MAP3K9 MAP7D3 MAPK6 MGAT4C MICA MICU2 MINAR1 MIS18BP1 MKI67 MKLN1 MLH3 MMP10 MPP7 MRGPRX2 MRGPRX3 MRPL9 MS4A14 MTCH2 MTERF1 MTUS1 MUC17 MUCL3 MXRA5 MYCBP2 MYCBPAP MYH1 MYO1A MYO1E MYO3A NAP1L3 NBPF1 NDUFS1 NEBL NECTIN2 NELL2 NEUROD1 NFKBIZ NIBAN1 NID2 NIN NIT1 NME8 NMUR2 NPAT NRDE2 NRSN1 OPA1 OR10A4 OR10G4 OR10G7 OR10H4 OR10H5 OR10S1 OR10T2 OR13C5 OR13H1 OR1I1 OR1S1 OR2AG1 OR2C1 OR2F2 OR2K2 OR2M5 OR2T35 OR2T8 OR4A15 OR4B1 OR4C3 OR4D5 OR4K17 OR4N4 OR51D1 OR51F1 OR52I1 OR52R1 OR5A2 OR5H2 OR5H6 OR5I1 OR5K4 OR5P2 OR5T2 OR6C75 OR7A17 OR7C1 OR8U8 OR9G1 OR9K2 ORC1 ORC3 PAGE2 PALM2AKAP2 PAQR5 PARD3B PARP4 PASD1 PATJ PCDH12 PCDHB7 PDC PDE11A PDE7A PDZD2 PFKFB3 PGM2 PHF11 PHLDB2 PIGA PIH1D2 PJA1 PJVK PKD1L2 PKD2L1 PLCL2 PLEKHH2 PLPP1 PLPPR5 PLS1 PLXNC1 POF1B POGLUT3 POLR3B POTED POU2F3 PPL PRAMEF2 PRDM1 PRDM15 PRG4 PRKD3 PRKRA PRSS1 PRSS3 PSG11 PSG2 PSG3 PSG4 PSG7 PSG8 PSG9 PSORS1C1 PSPH PTCH2 PTPN21 PTTG1IP QRICH2 R3HCC1L RAD1 RASSF6 RESF1 RHD RIC3 RNASE2 RNF167 RPL10 RPTN RRH RRM1 RTL8A SAMSN1 SCAF11 SDCCAG8 SDK1 SEC14L3 SELP SEMA3C SERPINA10 SERPINA5 SF3A3 SGIP1 SHCBP1L SIGLEC12 SIRAL2 SIRPA SKAP2 SLBP SLC16A9 SLC25A5 SLC28A1 SLC39A7 SLC6A4 SLC7A11 SLC7A2 SLCO5A1 SLFN11 SLFN5 SMYD3 SNCAIP SNX19 SPANXN3 SPATA4 SPATA6 SPDYE1 SPECC1 SPICE1 SPRR2E SPTA1 SSX5 SSX7 ST8SIA1 STIL SV2C SVIL SWSAP1 SYCP2 SYNE1 SYNE2 SYNPO2 SYTL2 SYTL4 TAB3 TAF1A TASOR2 TBC1D4 TBX22 TCTN1 TENT5D TET1 TG THBS4 TIMELESS TJP3 TLR10 TM6SF1 TMEM123 TMEM126B TMEM14B TMEM171 TMEM52B TMEM70 TMTC1 TP53RK TPTE TRAM1L1 TRPM1 TSEN54 TSLIG2 TSNAXIP1 TTC21B TTC3 TTLL1 UBA1 UBE2E1 UBE2NL UGT1A8 UGT2B15 USH2A VAV1 VBP1 VCF2 VEGFD VIRMA VPS13C VPS13D VPS37C WDR11 WDR89 WNK3 WSCD1 XIAP XKR3 ZFAND4 ZKSCAN1 ZMAT1 ZNF106 ZNF225 ZNF266 ZNF41 ZNF425 ZNF429 ZNF443 ZNF480 ZNF518B ZNF547 ZNF595 ZNF599 ZNF735 ZNF761 ZNF90 ZNF93 ZPR1 ZZEF1
